Gene lists read by software from the paper's tables and supplementary files (Rummagene). Names were converted to human gene symbols, whatever the organism studied; row order is not kept.

Genes (6): BAX BCL2 GAPDH NANOG POU5F1 SALL4
Column: 40104_2024_1106_MOESM1_ESM.docx-1-Gene_1

Paper: PMC11531693
